Paper: PMC12504568
Source: Rummagene, which extracts columns of genes from supplementary tables. Genes are given as human symbols even where the study used another organism, and not in the table's order.

Column: 41421_2025_829_MOESM1_ESM.xlsx-Supplementary_Data_S1-Gene_Names
Genes (173): PIN4, NONO, FLNA, HMGA1, TAGLN2, PPP1CB, ZRANB2, NUDT21, DNAJC8, HEXIM1, HDGF, H2BC18, CBX5, GTF2I, TMSB4X, GLG1, HNRNPK, LARS1, SAP30BP, PARP1, PFKP, TCOF1, CFDP1, DAP, SUMO2, SNW1, WDHD1, UGDH, SNRPA1, PSPC1, THRAP3, KRT8, PFN1, ENSA, LANCL1, HDGFL2, XRCC1, FEN1, NOLC1, PPP1R14A, FANCD2, CDYL, H2BC26, ZC3H14, ARL6IP4, PSME3IP1, EDF1, HCFC1, FAM50A, CHMP4B, RAI1, PCMT1, HNRNPA1, PFKM, KRT18, U2SURP, DTD1, AKR1B1, KHDRBS1, CWF19L1, SSB, H2BC14, TMPO, ALDH1A1, WIZ, ANLN, STAT1, WDR4, S100A11, ADNP, SNRPE, NOP58, DHX15, PRMT5, WAC, SLC25A5, PRPF6, NSUN2, RAN, HNRNPD, RPL14, TRIR, S100A6, PRCC, PTMA, RPA1, ATOX1, NCOR1, CBX3, MSN, SUPT16H, PDS5A, PRKDC, HLTF, CDC5L, OGT, THUMPD1, ASNS, H2BC5, TRIP12, RBM17, RECQL, RSL1D1, ZNF207, IK, NUCLEOLIN, HNRNPC, MRTO4, AHNAK, RNF113A, ALYREF, ZNF706, CHD4, H2BC13, DDX5, PDCD5, CTTN, CSRP1, CNN2, INTS1, TES, QRICH1, PGK1, MBD2, RACGAP1, WBP11, PTMS, TOM1L1, DDX17, RPL35A, TMA7, HDAC1, HNRNPF, GTF2F1, PHF20L1, NCOR2, SUB1, PCNP, DDX42, NPM1, HDAC7, NUCKS1, FLYWCH2, KIAA1143, RCC2, GAPDH, C19orf33, VIM, BRD4, DHX9, LMNA, HDAC2, EEF2, DDX46, NUP133, EWSR1, BAG2, MTA2, TMSB10, HNRNPU, RPL13, UBE2E1, SF3A3, STMN1, PCBP2, FOXK2, PHC2, XPO5, UBE2M, MAPRE1, HINT1, PCBP1, WBP4
